Paper: PMC8442662
Gene lists read by software from the paper's tables and supplementary files (Rummagene). Names were converted to human gene symbols, whatever the organism studied; row order is not kept.

Column: Table_1.xlsx-SigDifExp-gene
Caption: (BD). Bespoke overlapping Treg panels were constructed using the fluorochrome-labeled antibodies listed in the **Supplementary Methods**  Ab panel Treg characterization  Click here for additional data file
Genes (344): TNF, ARID5A, FBH1, LDOC1, CTSC, GBP1, TAP1, SLC43A3, CAB39, NRM, SLC4A7, PARP12, LRRC32, SBK1, MAT2B, CD38, CDT1, MYBL2, KPNA2, PARP10, PTTG1, NUF2, TUBA1C, KIF11, ARHGAP45, TUBB4B, LDLRAP1, CDC42, HABP4, TGIF1, KIF20A, SLC50A1, ZER1, FBXO5, HLA-C, GNAL, CCNB1, MSC, SLC2A3, TSPAN17, KIF23, ZFP36L2, TYMP, OLAH, IFITM1, YPEL5, CCR7, CD5, NKG7, CCDC28B, CCL3, GBP5, TXK, DHRS3, MAD2L1, FLT4, HSPA5, RECQL4, PMCH, GMNN, COL6A2, CASR, CDKN3, ROPN1L, CDC20, LPAR6, H2AZ2, IRF2, PDE3B, DTL, TYMS, ICOS, TSC22D3, SELENOS, SAPCD2, DLGAP5, CCND3, PTGER4, PKMYT1, MKRN1, SLC12A7, SUSD1, TUBA1B, FOXM1, TREML2, UBE2T, TSPAN18, POC1A, TOB1, FCER1G, CD6, PSMD14, CLDN5, MIDN, RRAS2, ARRDC3, NPTX1, NCAPG2, TXN, CD27, GGH, JAML, PRC1, RAPGEF6, TPX2, GBP4, TMEM273, SAMSN1, PAM, HMGA1, CHAF1A, CITED4, CCNB2, UBE2S, BPGM, RRM1, BIRC5, TUBB, PSEN2, NDC80, NCOR2, ASB2, BCAP29, GK, PKD2, LIMS2, TRAFD1, ABCA2, ITM2C, CCL26, GDPD5, TK1, FN1, CKAP4, PCDH8, TRIM22, BCL3, LTBP4, RGS2, HJURP, CASP9, PRKCH, HAVCR2, CCNA2, HMGB1, ITGAE, HMGN2, GZMB, LRRN3, HDAC5, HERPUD1, HAPLN3, SOCS3, SLC38A9, EIF4A2, STMN1, KLF3, GINS2, MEOX1, HBEGF, RELB, CTSO, CD33, HLA-F, DIP2A, CD247, PJA1, NUAK2, PDE4B, CDCA4, PIM3, ARL4A, TIGIT, SPAG5, CITED2, NAP1L4, SSBP4, CDCA2, FOXP1, LSR, CKS2, COQ8A, PSMB10, PBXIP1, H2AZ1, ZC3H12A, CD9, ZWINT, TAPBP, HIC1, SLC26A11, IL27RA, IL12RB2, ABTB2, LAYN, TPM4, ITGA4, CDCA3, CCL5, LAG3, TLNRD1, EEIG1, COL6A1, TOP2A, HMGB2, DEPDC1B, IFITM2, KDM5B, IL10RA, CDKN2D, LDHA, CERKL, DPP4, SEMA4A, PCSK6, ASF1B, HMMR, SUPV3L1, CPE, RGS1, H2AX, BUB1, LGALS1, BTG1, SPINT2, HLA-A, CKAP2L, RAD51AP1, CDCA8, SCGB3A1, LRRC59, ID2, MCM7, MCM2, SPC25, CTSF, UHRF1, CST7, P2RY8, DPYSL2, HNRNPA2B1, NCAPH, NPDC1, ITGB1, PIK3IP1, ALOX5AP, PLK1, NFIL3, LZTFL1, CDKN1A, MAN1C1, GALE, COX7B, SBDS, UBE2C, MCM3, KIFC1, JUN, TBC1D4, CKLF, ACTG1, ISCU, LEF1, SLC35F3, STAT1, CDK1, RIN3, CYP1B1, PALM2AKAP2, SELL, PIMREG, PPM1M, TRIB1, WARS1, ADTRP, MZB1, CDC45, CTSW, PTP4A3, NUSAP1, LRIG1, GALNT6, CCNF, NFKB2, DOK5, TIMP1, TMEM71, TGFBR1, P2RX7, CD48, PKIA, CXCR1, PDE4DIP, PDLIM1, CEP55, AURKB, IRF7, ITPRIP, H4C3, DUT, FLVCR2, BTN3A1, ASNS, PBK, FSCN1, PDCD11, PCNA, AKR1C3, ZDHHC23, RNASET2, SIGLEC12, TSPAN15, CALCOCO1, PARP8, LAIR1, GZMA, CENPW, BNIP3, CD81, DPEP2, GTSE1, F5, TCF19, ADA, KNSTRN, RRM2, MCM4, HLA-E, PMAIP1, ARRDC2, UBE2L6, GLT1D1, NEK2, MYL12A, AURKA, SLC12A9, PLEKHB1, FYN, NKD2, CKS1B, LAPTM5, H1-0, DUSP1, GBP2

Column: Table_1.xlsx-mulltiple_wilcoxon-Gene
Genes (343): SLC50A1, GALE, LRRC59, NCOR2, KPNA2, SAMSN1, GDPD5, CKLF, CDKN2D, IL12RB2, ABTB2, ISCU, TPM4, PBK, MAN1C1, BCL3, ARL4A, CEP55, PAM, HMMR, JAML, PSMB10, PDLIM1, HAVCR2, RELB, GK, SPINT2, PRC1, TIMP1, SLC35F3, SOCS3, CTSW, CDKN1A, PTTG1, CDT1, CTSO, NPDC1, CD81, CCR7, SBK1, ARRDC2, IL10RA, MIDN, CD9, LAG3, TLNRD1, TRIM22, CTSC, LPAR6, SLC26A11, CCNB1, LAPTM5, LDLRAP1, NUAK2, PDE3B, STMN1, NPTX1, COL6A1, TMEM71, CTSF, PIMREG, PKMYT1, UBE2C, TSC22D3, MEOX1, CD6, F5, LDOC1, NKG7, KDM5B, PLEKHB1, LEF1, PDE4B, NRM, PKD2, CASP9, ADTRP, FLVCR2, GINS2, CENPW, CDC45, TXN, SLC2A3, CCND3, TREML2, TUBA1C, TUBA1B, UBE2L6, TRIB1, GGH, H1-0, HABP4, SPAG5, DPP4, ASF1B, CD38, RRAS2, CST7, ZDHHC23, GBP1, PSMD14, LGALS1, H4C3, DOK5, PPM1M, PALM2AKAP2, GBP2, SLC12A9, CPE, CD27, CYP1B1, LSR, ALOX5AP, OLAH, FBH1, GZMA, NUSAP1, IRF7, CITED2, PLK1, PCDH8, CKS1B, SBDS, P2RX7, LAIR1, BTG1, GBP5, H2AZ2, TOB1, IRF2, RGS1, ITGA4, CCL5, AURKA, GLT1D1, ITPRIP, DIP2A, TYMS, CDCA2, HJURP, SLC12A7, TCF19, CLDN5, ITM2C, JUN, NCAPG2, DEPDC1B, KIF23, HMGB2, CCNB2, TSPAN18, KIF20A, BTN3A1, RRM1, RAPGEF6, CKAP2L, LZTFL1, CXCR1, DLGAP5, UHRF1, TRAFD1, CKAP4, RRM2, PIM3, TSPAN17, GNAL, SUSD1, MZB1, CD5, TPX2, PCSK6, NAP1L4, COL6A2, PARP8, BCAP29, BUB1, CD33, ZFP36L2, SUPV3L1, SELL, TUBB4B, ARHGAP45, CCL3, TK1, TAPBP, MAT2B, GBP4, LRIG1, MYL12A, SSBP4, NKD2, PMCH, KIFC1, DUSP1, ASB2, PJA1, HMGN2, FSCN1, CDKN3, ADA, FBXO5, DHRS3, MSC, ABCA2, AURKB, MCM3, TXK, COQ8A, PARP10, HNRNPA2B1, FOXM1, PARP12, CASR, KIF11, CDC42, TIGIT, HMGA1, HLA-E, FLT4, CCDC28B, NEK2, LTBP4, ACTG1, CD247, HBEGF, RECQL4, AKR1C3, SCGB3A1, DUT, ZWINT, CHAF1A, CDC20, RGS2, MYBL2, ARRDC3, TGFBR1, DTL, NFKB2, MCM7, TMEM273, DPEP2, SPC25, FOXP1, HDAC5, H2AZ1, PTGER4, CDK1, CALCOCO1, ROPN1L, RIN3, ITGB1, WARS1, CDCA8, PKIA, HSPA5, NFIL3, MAD2L1, LAYN, ITGAE, PMAIP1, CAB39, PTP4A3, HAPLN3, HLA-C, KLF3, TUBB, HLA-F, TBC1D4, SLC38A9, LDHA, LRRN3, HMGB1, CCL26, PDE4DIP, RAD51AP1, NCAPH, PSEN2, EIF4A2, RNASET2, CITED4, CKS2, BIRC5, MKRN1, ZER1, UBE2T, NDC80, ZC3H12A, SELENOS, GALNT6, TAP1, PDCD11, CD48, H2AX, SLC4A7, CDCA3, SIGLEC12, IFITM2, TYMP, HLA-A, BNIP3, SLC43A3, COX7B, MCM4, PBXIP1, LIMS2, DPYSL2, P2RY8, GZMB, STAT1, ASNS, YPEL5, TGIF1, NUF2, PCNA, IFITM1, FN1, ARID5A, KNSTRN, TOP2A, SEMA4A, CCNA2, CERKL, CCNF, PIK3IP1, FCER1G, HIC1, TNF, SAPCD2, EEIG1, LRRC32, POC1A, HERPUD1, MCM2, ID2, ICOS, CDCA4, GTSE1, UBE2S, PRKCH, FYN, BPGM, TSPAN15, GMNN
